Paper: PMC4858324
Source: Rummagene, which extracts columns of genes from supplementary tables. Genes are given as human symbols even where the study used another organism, and not in the table's order.

Column: v1.xml-Table_I-Gene_Symbol
Genes (9): CD79B, TNFRSF17, IRF3, IL5RA, POU2AF1, THY1, CCR5, IGL, TNFRSF13C
